Gene lists read by software from the paper's tables and supplementary files (Rummagene). Names were converted to human gene symbols, whatever the organism studied; row order is not kept.

Genes (6): DUSP22 DUSP23 DUSP3 DUSP6 PTPN11 PTPN2
Column: v1.xml-Table_2-PTP_1

Paper: PMC3755370
